Paper: PMC10806268 (part 3 of 167)
Source: Rummagene, which extracts columns of genes from supplementary tables. Genes are given as human symbols even where the study used another organism, and not in the table's order.

Column: mmc5.xlsx-h_all_v2022_1_Hs_symbols-Unnamed_65
Genes (2468): A2M, AADACL2, AARS2, ABCA1, ABCA2, ABCA3, ABCA7, ABCB1, ABCD1, ABCD4, ABHD12, ABL1, ABR, ABT1, ACAA2, ACADL, ACADS, ACAP3, ACAT1, ACER1, ACKR2, ACKR4, ACOD1, ACP5, ACSL4, ACSL5, ACSL6, ACTA2, ACTB, ACTG1, ACTL9, ACTN3, ACTN4, ACVRL1, ADAM10, ADAM29, ADAM30, ADAMTS13, ADAMTS2, ADAMTS9, ADAMTSL4, ADAR, ADCY1, ADCY2, ADCY3, ADCY5, ADCY6, ADCY8, ADCYAP1, ADD2, ADGRA2, ADGRF1, ADGRG1, ADGRV1, ADH5, ADH6, ADH7, ADK, ADM, ADORA1, ADORA3, ADRA2A, ADRB1, ADRB2, ADRB3, ADRM1, AFG1L, AFG2B, AFTPH, AGAP4, AGPAT1, AGPAT2, AGT, AGTPBP1, AGTR1, AGTR2, AHCYL1, AHNAK, AHR, AHRR, AICDA, AIFM1, AIFM3, AK4, AK9, AKAP13, AKAP8L, AKIRIN2, AKR1C1, AKR1C3, AKT1, AKT2, AKT3, ALAS2, ALDH1A2, ALDH1L2, ALDH3B2, ALDOA, ALG14, ALK, ALOX15, ALOX5, ALOX5AP, ALOXE3, ALPL, AMACR, AMBRA1, ANAPC1, ANAPC15, ANAPC7, ANG, ANGPTL4, ANK1, ANKRD2, ANKRD23, ANO1, ANO6, ANO7, ANP32E, ANXA1, ANXA3, ANXA6, AOPEP, AP2B1, AP3B2, AP3M2, APC, APOA1, APOA2, APOB, APOBEC3G, APOC1, APOD, APOE, APPBP2, APPL2, AQP3, AQP9, ARAF, ARAP1, ARC, ARF1, ARF6, ARFGEF1, ARFGEF2, ARFIP1, ARG1, ARHGAP17, ARHGAP21, ARHGAP26, ARHGAP35, ARHGAP4, ARHGEF1, ARHGEF15, ARHGEF25, ARID2, ARID4A, ARIH1, ARIH2, ARK2N, ARL13B, ARL2, ARL6, ARL6IP1, ARMC5, ARPC5, ARPP19, ARRB2, ARTN, ASAH1, ASCL1, ASCL2, ASIC1, ASPH, ASPM, ASPN, ASS1, ASTN2, ATAD1, ATF2, ATF3, ATG2B, ATG9B, ATM, ATOX1, ATP12A, ATP1A3, ATP2A2, ATP5PF, ATP5PO, ATP6V0D1, ATP6V0E2, ATP6V1B2, ATP8A1, ATP8B1, ATR, ATRX, ATXN3, ATXN7, AUP1, AURKAIP1, AVP, AVPR1B, AXIN2, AZIN2, B3GAT3, B3GLCT, B3GNT9, B4GALNT4, B4GALT1, B4GALT4, B4GALT5, BABAM1, BABAM2, BACE1, BACH2, BAD, BAG6, BAIAP2, BARHL2, BARX2, BCAR1, BCAT2, BCKDHB, BCL10, BCL2, BCL2A1, BCL2L12, BCL3, BCO2, BCOR, BEX3, BFSP2, BICD1, BIN1, BIRC5, BLM, BLOC1S1, BLVRB, BMAL1, BMP2, BMP5, BMP8A, BMPR1A, BMPR2, BOK, BOLL, BOP1, BPNT2, BRAF, BRCA1, BRCA2, BRD2, BRD8, BRD9, BRINP1, BRMS1, BRMS1L, BRPF3, BSG, BST1, BTC, BTK, BTN2A1, BTNL9, BTRC, C1QBP, C1QTNF1, C1QTNF12, C1R, C1S, C2, CA3, CAB39L, CABYR, CACNA1C, CACNB2, CACNB4, CACNG1, CACNG4, CADM1, CALCRL, CALR, CALU, CAMK2A, CAMK2D, CAMKK2, CAMSAP3, CANX, CAPN11, CAPRIN2, CARD8, CARMIL1, CASP2, CASP3, CASP8, CASP9, CAT, CATSPER2, CATSPERZ, CAV3, CBARP, CBLC, CBLN4, CCDC117, CCDC39, CCDC63, CCDC88A, CCDC91, CCL1, CCL15, CCL3, CCL4, CCL7, CCN1, CCN3, CCNB1, CCND1, CCNE1, CCNJ, CCNO, CCNT1, CCNY, CCR2, CCR3, CCR4, CCR6, CCSAP, CCT3, CCT4, CCT6A, CD1E, CD2BP2, CD300A, CD38, CD46, CD47, CD55, CD74, CD79A, CD80, CD8A, CDA, CDC20, CDC20B, CDC26, CDC27, CDC37, CDC42EP5, CDC50A, CDH1, CDH18, CDIPT, CDK10, CDK6, CDK7, CDK8, CDKL3, CDKN2A, CDKN2B, CDKN2D, CDY1B, CDYL2, CEACAM1, CEBPA, CEBPB, CEBPD, CEBPE, CEL, CELF3, CEMIP, CENATAC, CENPA, CENPE, CENPT, CENPV, CEP120, CEP164, CEP250, CEP295, CEP350, CEP41, CEP43, CERS1, CETN3, CFAP184, CFAP20, CFAP221, CFL1, CFL2, CFLAR, CFTR, CH25H, CHCHD1, CHCHD10, CHD4, CHEK2, CHERP, CHI3L1, CHKA, CHL1, CHM, CHMP4B, CHP1, CHRDL2, CHRM1, CHRM4, CHRNA7, CHRNB2, CHRNE, CHST6, CHSY1, CHSY3, CHTOP, CIB1, CITED1, CLASP2, CLASRP, CLC, CLCC1, CLCN3, CLCN5, CLDN16, CLEC10A, CLEC12B, CLEC7A, CLGN, CLN3, CLPB, CLSTN2, CLTA, CLTC, CMPK1, CMPK2, CNN2, CNOT12, CNP, CNR1, CNTN1, CNTNAP2, CNTROB, COL26A1, COL4A1, COL4A3, COL5A2, COL5A3, COL9A1, COLEC10, COMMD1, COMMD9, COPS2, COPS5, COPS8, CORO1A, CORO1C, CORT, COX11, COX17, COX18, COX5A, COX7B, CP, CPNE9, CPS1, CPSF1, CPSF3, CPSF4, CPT1A, CPTP, CR1, CRB1, CRBN, CREB1, CREB3L3, CREBBP, CRH, CRHBP, CRHR1, CRIPT, CRK, CRKL, CRMP1, CRNN, CRTC3, CRY1, CRY2, CS, CSF1R, CSF2RA, CSF2RB, CSF3, CSNK1D, CSNK1E, CSPG4, CSPG5, CST3, CSTB, CTBP2, CTNNA1, CTNNA2, CTNNB1, CTNNBL1, CTSA, CTSH, CTSK, CTSS, CTSZ, CUL1, CXCL10, CXCL8, CXCL9, CXCR4, CYB561, CYB5R4, CYBA, CYP11B1, CYP19A1, CYP1B1, CYP26A1, CYP26B1, CYP27C1, CYP2B6, CYP2C8, CYP4A11, CYP4A22, CYP4F8, CYP51A1, CYP8B1, CYTH4, DAAM2, DAB1, DAB2, DAG1, DAPK1, DAPK2, DAPK3, DARS1, DAZ3, DAZ4, DBNL, DBX1, DCC, DCTN2, DCUN1D1, DDB1, DDB2, DDC, DDIT3, DDIT4, DDX1, DDX11, DDX19A, DDX20, DDX39B, DDX3X, DDX5, DDX59, DDX60, DECR1, DEFB103B, DEFB112, DEFB114, DENR, DERL1, DGKD, DGKH, DGKQ, DHCR24, DHDH, DHFR, DHFR2, DHX29, DHX35, DHX58, DHX9, DIAPH1, DIO2, DIP2B, DKK3, DLG1, DLG2, DLG4, DLL4, DLX1, DLX3, DMBT1, DMD, DMGDH, DMP1, DMPK, DMRT1, DMRT3, DMRTA2, DNA2, DNAI2, DNAJC15, DNAJC2, DNAJC5, DNER, DNM2, DNMT1, DOCK1, DOCK4, DOCK8, DOCK9, DOLK, DPF2, DPM1, DPP4, DR1, DRAXIN, DRC4, DRD1, DRP2, DSCAM, DTNBP1, DTX1, DUSP12, DUSP14, DVL3, DYNC1H1, DYNC1I2, E2F4, E4F1, EDN1, EDN3, EDNRA, EED, EFNA1, EFNA5, EFNB2, EGF, EGFL6, EGFR, EGLN2, EGR3, EHD3, EHD4, EHHADH, EIF2D, EIF2S1, EIF2S3, EIF4E, EIF4G1, EIF5AL1, EIF6, ELANE, ELAPOR2, ELF1, ELF3, ELK1, ELK3, ELOVL6, EMC2, EMD, EML2, EMP2, ENDOU, ENG, ENPP7, ENTR1, EP300, EPB41L2, EPHA1, EPHA4, EPHA7, EPHA8, EPHX2, EPO, ERBB2, ERCC3, ERCC4, ERCC6, ERI1, ERN2, ESR2, ESRP1, ETS1, ETV2, EXOC3, EXOC4, EXOC5, EXOC8, EXOSC10, EXOSC2, EXPH5, EXT1, EXTL3, EYA1, EYS, EZHIP, F11R, F2R, F2RL1, FABP1, FABP5, FAF1, FAH, FAM111A, FAM91A1, FAM9B, FANCB, FANCM, FAR2, FARS2, FASTKD2, FAT3, FAU, FBN1, FBP1, FBXL13, FBXO44, FBXO45, FBXO5, FBXW7, FBXW8, FCGR2B, FCHO1, FCN1, FDX2, FEN1, FER, FERMT2, FETUB, FFAR3, FGA, FGD5, FGF1, FGF10, FGF13, FGF20, FGF21, FGF22, FGF7, FGF8, FGFR1, FGFR2, FGFR3, FGFR4, FGG, FGL2, FGR, FHOD1, FIGLA, FKBP1A, FKBP1B, FKBP4, FLCN, FLNA, FLOT2, FLT1, FLVCR1, FMO2, FMR1, FN1, FOS, FOXA3, FOXC1, FOXF1, FOXI1, FOXJ1, FOXK1, FOXM1, FOXN1, FOXP1, FOXP3, FRA10AC1, FREM2, FRS2, FSCN2, FSHR, FTMT, FUNDC2, FURIN, FUT4, FUT9, FXYD1, FXYD4, FYN, FZD1, FZD10, FZD2, FZD3, FZD7, FZD9, GABARAPL1, GABARAPL2, GABBR1, GABRA2, GABRA4, GABRP, GABRQ, GABRR2, GAD1, GADD45A, GADL1, GAL, GANAB, GAP43, GAPT, GAS1, GAS2L1, GAS6, GATA2, GATA3, GATA4, GATA5, GATA6, GBA1, GBF1, GBP4, GCDH, GCG, GCK, GCLC, GCLM, GCNT2, GDAP1, GDF15, GDF2, GDF5, GDI2, GEM, GET1, GGA1, GGA3, GH1, GHRL, GHSR, GINS2, GIP, GIPC1, GIT1, GJA5, GJB2, GLI1, GLI2, GLI3, GLP1R, GLRA1, GLUD1, GML, GNAI2, GNAI3, GNAO1, GNAS, GNAT1, GNB5, GNG5, GNG7, GNGT2, GNPAT, GNRH1, GOLGA6A, GOLGA7B, GOLM1, GOT2, GP5, GPC3, GPER1, GPLD1, GPR161, GPR17, GPR174, GPR18, GPR35, GPR37, GPR52, GPSM2, GPX1, GPX3, GPX4, GPX8, GRB2, GREM1, GRHL2, GRIA1, GRIA2, GRID2, GRIK4, GRIK5, GRIN2B, GRIN2C, GRIN3A, GRK2, GRK4, GRM5, GRM6, GRP, GSDMB, GSK3A, GSK3B, GSN, GSTA3, GSTP1, GTF2A1L, GTF3A, GUCA1ANB-GUCA1A, GZF1, GZMM, H1-0, H2AC1, H2AC11, H2AC18, H2AC20, H2AC7, H2AC8, H2AX, H2BC1, H2BC10, H2BC11, H2BC12, H2BC12L, H2BC14, H2BC17, H2BC26, H2BC4, H2BC7, H2BC8, H2BC9, H3-3A, H3-5, H3C10, H3C12, H3C2, H3C4, H3C7, H3C8, H4C13, H4C14, H4C2, H4C4, H4C5, H4C6, H4C9, HACD1, HAMP, HAND2, HAS2, HAVCR2, HBEGF, HBZ, HCK, HCLS1, HCRTR1, HDAC1, HDAC2, HDAC4, HDAC7, HDGFL2, HEATR1, HEATR5A, HECTD1, HECW1, HELQ, HELT, HEMK2, HERC2, HES1, HEXIM1, HEY2, HGF, HGS, HHATL, HIF1A, HIF1AN, HILPDA, HINT1, HIP1R, HIPK2, HLA-B, HLA-DMA, HLA-DPB1, HLA-DQA1, HLA-DQA2, HLA-DRA, HLA-DRB4, HLA-E, HLA-G, HLCS, HMBOX1, HMGA2, HMGB1, HMGB2, HMGN1, HMOX1, HMOX2, HNF4A, HNRNPA1, HNRNPC, HNRNPD, HNRNPK, HNRNPL, HOOK1, HOXA1, HOXA2, HOXA5, HOXB1, HOXD10, HP, HPSE, HRG, HRH1, HRH2, HS2ST1, HSD3B1, HSD3B2, HSF1, HSP90AA1, HSP90AB1, HSP90B1, HSPA12A, HSPA1A, HSPA1B, HSPA2, HSPA6, HSPD1, HSPG2, HTR1A, HTR2A, HTR2B, HTR2C, HTR3C, HTR3E, HTR7, HTRA2, HTT, HUS1, HYAL1, HYAL2, IBSP, ICAM1, ICOSLG, ID3, IDI1, IFI16, IFNA13, IFNA17, IFNA2, IFNA21, IFNB1, IFNG, IFNL1, IFNLR1, IFRD1, IFT140, IGF2, IGF2BP1, IGF2BP3, IGFBP1, IGFBP2, IGFBP4, IGSF5, IHH, IKBKB, IKBKE, IKBKG, IL11, IL12A, IL12B, IL12RB1, IL15, IL15RA, IL17A, IL17D, IL17RA, IL18, IL1A, IL1B, IL1R1, IL1RAPL1, IL22, IL2RB, IL4, IL4I1, IL4R, IL6, IL6R, IL7, IL9, IMMP1L, IMPA2, IMPDH2, ING1, ING2, ING4, INHA, INO80C, INPP5F, INPP5J, INPP5K, INS, INSIG1, INSIG2, INTS14, INTS3, INTU, IP6K3, IQCF1, IQGAP3, IRAK3, IREB2, IRF7, IRS1, IRS2, ISL1, ISY1, ITGA1, ITGA2, ITGA6, ITGAE, ITGAV, ITGB1, ITGB3, ITPKA, ITPR1, JAG1, JAK2, JAK3, JAM2, JCHAIN, JUN, JUND, KANK1, KANSL2, KAT5, KAT7, KATNB1, KCND2, KCNE2, KCNG1, KCNH2, KCNH8, KCNIP2, KCNJ13, KCNJ2, KCNJ5, KCNJ8, KCNJ9, KCNK2, KCNK9, KCNN2, KCNQ1, KCNQ3, KCNU1, KDF1, KDM1A, KDM3B, KDM5B, KDM5C, KDM7A, KDR, KHNYN, KIAA0319, KIF11, KIF13A, KIF17, KIF1A, KIF2A, KIF3B, KIF5B, KIFC2, KIT, KLB, KLC4, KLHDC8B, KLHL2, KLHL25, KLHL3, KLHL40, KLK4, KLK8, KLRC2, KLRC3, KMT2A, KMT2C, KMT2D, KNDC1, KNL1, KPNA3, KRAS, KRT6C, KRT8, KRTAP13-3, KRTAP13-4, KRTAP5-6, KSR1, KSR2, LAMA3, LAMB2, LAMC3, LAMP1, LAMP5, LAMTOR2, LAPTM4B, LAPTM5, LARP1, LAT, LATS2, LCE1F, LCK, LDAF1, LDLR, LEF1, LEMD3, LEP, LGALS1, LGI1, LGMN, LGR4, LHCGR, LHX1, LHX9, LIG4, LILRA2, LMAN1L, LMNA, LMTK3, LNX1, LOXL1, LOXL3, LPAR1, LPAR2, LPAR3, LPIN1, LPL, LPXN, LRP1, LRP2, LRP5, LRPPRC, LRRK2, LRRN1, LSM3, LTV1, LUC7L2, LUZP1, LY96, LYAR, LYN, LYZ, MACROH2A1, MAD2L1, MAD2L2, MAGED1, MAGEE1, MAGI2, MAGOH, MALSU1, MAN1A2, MAN1C1, MAN2B1, MAOB, MAP2, MAP2K1, MAP2K2, MAP2K4, MAP2K5, MAP3K13, MAP3K20, MAP9, MAPK1, MAPK11, MAPK12, MAPK14, MAPK15, MAPK3, MAPK7, MAPK9, MAPRE3, MAPT, MARCKS, MARK2, MARK4, MAST2, MASTL, MAZ, MB21D2, MBL2, MC3R, MC5R, MCM4, MCU, MDK, MEAF6, MECP2, MED1, MED12, MED17, MED23, MED24, MED30, MED4, MEGF8, MELTF, MEN1, MEOX1, MEOX2, MEPE, MERTK, MESP1, MET, METAP1, METTL21C, METTL4, MGAT4A, MGAT4D, MGLL, MGST1, MIB2, MICU2, MID2, MKLN1, MLC1, MLH1, MLN, MLPH, MLST8, MMD2, MMP15, MMP24, MMP7, MOB3C, MOCS1, MORC2, MPC2, MPDU1, MPHOSPH8, MPO, MPP1, MPP7, MPV17L, MR1, MRE11, MRGBP, MRNIP, MRPL20, MRPL4, MRPL51, MRPL53, MRPL55, MRPS11, MRPS17, MRPS26, MSH2, MSMP, MSN, MSX1, MSX2, MT-CO3, MT-ND1, MT-ND6, MTARC1, MTLN, MTOR, MTTP, MTX1, MXD4, MYBBP1A, MYC, MYD88, MYH10, MYH6, MYH9, MYL12B, MYL9, MYO1A, MYO1C, MYO3A, MYO3B, MYOC, MYOG, MYRFL, MYRIP, MZB1, NAA15, NAA16, NADK, NAGLU, NAGS, NAIP, NANOS1, NAPEPLD, NAT9, NCBP1, NCF1, NCK1, NCK2, NCOA4, NCR3, NDFIP1, NDN, NDUFA2, NDUFA5, NDUFA9, NDUFB10, NDUFB6, NDUFB8, NDUFC1, NDUFS8, NECAB2, NECTIN1, NEDD4, NEDD9, NEK2, NEK7, NELFE, NES, NET1, NEU3, NEUROD2, NEUROG1, NF1, NF2, NFASC, NFATC1, NFE2L2, NFKB1, NGEF, NGF, NGLY1, NHEJ1, NHS, NIBAN2, NID1, NINJ1, NIPBL, NISCH, NKD2, NKX2-1, NKX2-2, NKX2-3, NKX3-1, NLGN1, NLGN2, NLRP12, NLRP6, NLRX1, NME1, NMI, NMT2, NOCT, NOD1, NOD2, NODAL, NOG, NOL10, NOS3, NOTCH1, NOTCH2, NOTCH3, NOTCH4, NOTUM, NPAT, NPC1, NPC1L1, NPM1, NPR1, NQO1, NR1H2, NR2E1, NR2F2, NRAP, NRAS, NRBP2, NRG3, NSD1, NSMCE1, NSUN2, NTRK1, NTRK3, NUDT10, NUDT4, NUF2, NUP160, NUP205, NUP214, NUP50, NUP85, NUP98, NUS1, OAS3, OBI1, OBSCN, ODC1, OFD1, OGN, OGT, OIP5, OLA1, OLFM3, OLR1, ONECUT1, OPN3, OPRK1, OPRL1, OR10H4, OR10H5, OR13F1, OR2A4, OR2AP1, OR2F2, OR2T4, OR2Y1, OR56A4, OR5D13, OR5T3, OR6N1, OR8B12, OR9A4, ORC2, ORC4, ORC6, ORMDL3, OSBP, OSBPL2, OSBPL3, OSGIN1, OTOP1, OTUD4, OTUD5, OTUD7B, OTULINL, OVOL2, OXSR1, OXT, OXTR, P2RX1, P2RX2, P2RX7, P2RY1, P3H4, PACC1, PAF1, PAFAH1B2, PAH, PAIP1, PAK1, PAK5, PALM, PALM3, PALS1, PAQR5, PARG, PARK7, PARL, PARP1, PARP2, PARVA, PARVB, PATL1, PATL2, PATZ1, PAX2, PAX6, PBRM1, PCBD1, PCCB, PCDH7, PCK2, PCLO, PCNA, PCNT, PCSK9, PDCD10, PDCD4, PDE10A, PDE1C, PDE3B, PDGFB, PDGFRA, PDGFRB, PDHB, PDIA5, PDILT, PDK1, PDK2, PDK3, PDLIM5, PDPK1, PDS5B, PDX1, PDZK1, PEG3, PER2, PER3, PERM1, PEX16, PEX2, PEX5, PF4, PGAM4, PGLYRP2, PGM1, PGM2L1, PGRMC1, PHB1, PHB2, PHEX, PHF13, PHF8, PHGDH, PHYH, PIAS2, PIAS4, PICALM, PID1, PIERCE1, PIGA, PIGC, PIGM, PIGW, PIK3CA, PIK3CB, PIK3CD, PIK3R1, PIK3R2, PIK3R3, PIK3R6, PIKFYVE, PIP4K2C, PIP5K1C, PISD, PIWIL3, PKD2, PKD2L1, PKIB, PKMYT1, PKN1, PKNOX2, PKP2, PLA2G10, PLA2G12B, PLA2G1B, PLA2G2C, PLA2G3, PLA2G4A, PLA2G6, PLAAT3, PLAG1, PLCB1, PLCB2, PLCD1, PLCG1, PLCG2, PLD3, PLEC, PLEKHG3, PLEKHO1, PLK1, PLK2, PLK3, PLN, PLOD3, PLPP7, PLSCR1, PLXNA3, PLXNA4, PM20D1, PML, PMP22, PNCK, PNPLA5, PNPLA7, PNPT1, POC1B, POLA2, POLD1, POLD4, POLE4, POLG, POLG2, POLK, POLR2E, POLR2G, POLR2K, POLR2L, POLR3B, POLR3G, POMC, POU2F1, POU2F2, POU3F2, PPA1, PPARA, PPARD, PPARG, PPARGC1B, PPBP, PPCDC, PPFIA4, PPHLN1, PPIB, PPIE, PPIL2, PPM1H, PPP1CC, PPP1R10, PPP1R12A, PPP1R13L, PPP1R1B, PPP1R3B, PPP1R3D, PPP1R3G, PPP2CA, PPP2CB, PPP2R1A, PPP2R3C, PPP3CA, PPP3CB, PPP3R1, PPP4C, PPP4R4, PPTC7, PRAG1, PRDM1, PRDM16, PRDM5, PRDX1, PRELID1, PREX1, PRKAA2, PRKACA, PRKACB, PRKAG3, PRKAR1A, PRKCA, PRKCD, PRKCG, PRKCI, PRKCZ, PRKN, PRKX, PRLHR, PRM3, PRMT1, PRMT5, PRND, PROCA1, PROS1, PRSS12, PRSS2, PRSS58, PSEN1, PSMA1, PSMA2, PSMA3, PSMA5, PSMA6, PSMB10, PSMB2, PSMB3, PSMB6, PSMB7, PSMB9, PSMC2, PSMC3, PSMC4, PSMC6, PSMD1, PSMD10, PSMD11, PSMD13, PSMD2, PSMD4, PSMD6, PSMD7, PSMD9, PSME3, PSMF1, PSPH, PSTK, PTAFR, PTEN, PTGER4, PTGES3, PTGS2, PTH1R, PTHLH, PTK2, PTK2B, PTK7, PTN, PTPA, PTPMT1, PTPN1, PTPN11, PTPN2, PTPN23, PTPN6, PTPRC, PTPRD, PTPRF, PTPRK, PTPRS, PTPRT, PTTG1IP, PXN, PYCARD, PYDC1, PYDC2, PYHIN1, PYY, QSOX1, QTRT2, RAB10, RAB11A, RAB11FIP5, RAB13, RAB21, RAB27A, RAB29, RAB34, RAB35, RAB37, RAB3A, RAB3B, RAB44, RAB5B, RAB7B, RABGEF1, RABL2A, RABL2B, RABL3, RAC1, RACGAP1, RACK1, RAD21, RAD23A, RAD9A, RALBP1, RALGAPA2, RAMP1, RAMP2, RANBP2, RAP2C, RARA, RASGRF2, RASGRP2, RASGRP4, RB1, RB1CC1, RBBP8, RBM15, RBM15B, RBM24, RBM38, RBPJ, RBSN, RC3H1, RC3H2, RCC2, RDH10, RDH11, REC8, REEP2, REEP3, REG3G, REL, RELA, RELN, REN, REST, RET, RETN, RFC3, RFX2, RGL2, RGN, RHOA, RHOB, RHOT1, RIGI, RILP, RIOK2, RIPK3, RIPPLY1, RMI1, RNASE13, RNASE9, RNF112, RNF13, RNF139, RNF183, RNF8, ROCK1, ROCK2, ROMO1, ROR1, ROR2, RP1, RPA1, RPH3AL, RPL10, RPL11, RPL13, RPL22, RPL23, RPL37, RPL4, RPL5, RPP25, RPS10, RPS13, RPS2, RPS27A, RPS27L, RPS4Y1, RPS6KB1, RPS7, RPUSD3, RRAGC, RRAGD, RREB1, RRM1, RSAD2, RSF1, RSPO3, RTKN2, RTL10, RTN4RL2, RUBCN, RUBCNL, RUFY3, RUNX3, RUVBL2, RYK, S100A9, S1PR2, S1PR4, SAC3D1, SACM1L, SALL1, SALL4, SAR1B, SARM1, SASH1, SASH3, SASS6, SCAND3, SCFD1, SCN10A, SCN11A, SCN1A, SCN2A, SCN3B, SCN8A, SCO1, SCO2, SCP2, SCRIB, SCYGR1, SCYL1, SDE2, SDHAF2, SDHAF3, SDHC, SEC13, SEC16A, SEC16B, SELENOK, SELENON, SELENOW, SELP, SEMA4B, SEMA4F, SEMA6B, SEMA7A, SEMG1, SENP3, SENP6, SEPTIN14, SEPTIN2, SEPTIN5, SERP1, SERPINA11, SERPINA12, SERPINB9, SERPINE1, SERPING1, SERPINH1, SESN2, SETD2, SETD5, SETSIP, SETX, SF3A3, SF3B2, SFN, SFPQ, SFRP1, SFTPA1, SGK1, SGPL1, SH3BP1, SH3KBP1, SH3RF1, SHANK3, SHB, SHC1, SHC3, SHH, SHISA9, SHMT2, SHOX2, SHROOM3, SIK1, SIK2, SIN3A, SIRAL1, SIRT1, SIRT6, SIX2, SIX3, SIX4, SKA1, SLAIN1, SLAMF1, SLC10A1, SLC10A2, SLC10A3, SLC13A4, SLC13A5, SLC15A4, SLC16A1, SLC16A8, SLC18A2, SLC1A1, SLC1A2, SLC24A3, SLC24A4, SLC25A20, SLC26A1, SLC26A2, SLC26A4, SLC26A8, SLC27A1, SLC30A1, SLC30A10, SLC30A8, SLC34A2, SLC35B2, SLC35B3, SLC35C1, SLC35D1, SLC39A14, SLC41A1, SLC44A5, SLC45A2, SLC4A10, SLC5A9, SLC6A1, SLC6A4, SLC6A5, SLC6A6, SLC7A1, SLC7A5, SLC7A7, SLC8A1, SLC8A2, SLC9A8, SLCO1B3, SLCO4C1, SLF2, SLIT2, SLITRK3, SLITRK4, SLN, SMAD1, SMAD2, SMAD3, SMARCA4, SMARCAD1, SMARCAL1, SMARCB1, SMARCC1, SMARCD1, SMARCD3, SMARCE1, SMC1A, SMCR8, SMG5, SMN2, SMPD1, SMPD2, SMPD3, SMR3B, SMTNL1, SMYD2, SNAI2, SNAP25, SNAPC5, SNRNP70, SNRPC, SNRPF, SNW1, SNX13, SNX6, SOAT1, SOBP, SOCS1, SOCS3, SOCS4, SOCS6, SOD1, SORCS2, SOS1, SOS2, SOX11, SOX17, SOX4, SOX9, SP1, SPAG16, SPEF1, SPESP1, SPG11, SPHK2, SPINK5, SPINT1, SPN, SPNS2, SPOCK1, SPON2, SPRED2, SPTB, SRC, SRCIN1, SRD5A2, SREBF1, SREK1, SRGAP2, SRI, SRP9, SRPK1, SRSF12, SRSF3, SRSF9, SS18L2, SSTR5, ST3GAL1, ST3GAL2, ST6GAL1, ST6GALNAC6, STAG1, STAP1, STAR, STAT3, STAT5B, STAT6, STC1, STC2, STIL, STIM1, STIMATE, STOM, STRAP, STRN3, STX19, STX1A, STX3, STX4, STX5, STX8, STXBP1, STXBP2, STXBP3, STYK1, SUCLA2, SUFU, SULF1, SUN1, SUPT7L, SURF1, SUV39H1, SUZ12, SWI5, SYK, SYNCRIP, SYNGR2, SYT1, SYT2, SYT7, SYT8, SYT9, TAC4, TAF10, TAF12, TAF1L, TAF2, TAF5L, TAF6L, TAF7, TAF7L, TAOK1, TAS1R2, TAT, TBC1D10C, TBC1D16, TBC1D21, TBC1D22A, TBC1D3C, TBK1, TBPL1, TBX15, TBX3, TBX5, TCERG1L, TCF7L1, TCF7L2, TCL1A, TCTN2, TDG, TDRD9, TEAD2, TEK, TEKT2, TENT5A, TERF1, TERF2, TERT, TESC, TEX12, TEX15, TF, TFAP2A, TFB2M, TFF2, TFPI, TGFA, TGFB1, TGFBI, TGFBR1, TGFBR2, TGFBR3, TGS1, THBD, THOC1, THSD7B, TICAM1, TICAM2, TIFAB, TIGIT, TIMELESS, TIMM10B, TIMP3, TINF2, TJP3, TK2, TLCD3B, TLR2, TLR3, TLR8, TM7SF3, TMC1, TMED1, TMED2, TMED3, TMED6, TMED7, TMEM102, TMEM107, TMEM131L, TMEM161B, TMEM165, TMEM266, TMEM33, TMEM38B, TMEM79, TMIGD2, TMOD2, TMOD4, TMPRSS12, TMPRSS13, TMPRSS15, TMSB15A, TNC, TNF, TNFAIP3, TNFRSF10B, TNFRSF14, TNFRSF1B, TNFSF11, TNFSF14, TNIP1, TNNC2, TNNI3, TNRC6B, TNS2, TOE1, TOLLIP, TOMM7, TOMM70, TOPBP1, TP53, TP53BP1, TPI1, TPM4, TPR, TPRA1, TRADD, TRAF2, TRAPPC1, TRAPPC4, TRAT1, TREM1, TREM2, TRIM24, TRIM25, TRIM27, TRIM32, TRIM38, TRIM6, TRIML1, TRIOBP, TRIP11, TRIP13, TRIP6, TRMO, TRMT10C, TRMT2A, TRPC1, TRPC7, TRPM4, TRPV2, TRRAP, TSC1, TSLP, TSNAX, TTBK2, TTC21B, TTC36, TTC39B, TTC7A, TTLL1, TTLL11, TTLL12, TUBA1B, TUBA3E, TUBA8, TUBAL3, TUBB1, TUBB2A, TUBB8B, TUBGCP2, TULP1, TUT7, TWF1, TWF2, TWIST2, TWSG1, TYRO3, TYROBP, UBA5, UBAP2, UBE2C, UBE2D2, UBE2H, UBE2L3, UBE2Z, UBE3A, UBQLN1, UBXN2B, UCN, UFL1, UGT1A1, UGT1A6, UGT1A8, UGT2A1, UGT2B15, UGT2B17, UGT2B28, UMOD, UNG, UQCR11, UROS, USP10, USP16, USP20, USP33, USP36, USP42, USP50, UVRAG, VAMP4, VAMP8, VANGL1, VANGL2, VAV3, VCP, VDAC1, VDAC2, VEGFA, VEGFB, VILL, VIPAS39, VNN2, VPS18, VPS25, VPS28, VPS51, VPS54, VSIR, VTI1A, VTI1B, WBP2, WDHD1, WDR36, WDR5, WNK4, WNT10B, WNT2, WNT3A, WNT5A, WNT6, WRAP53, WRN, WT1, WWC1, XBP1, XCL1, XDH, XG, XIAP, XPO5, XRCC1, XRCC2, XRCC5, XRCC6, YARS1, YBX3, YIF1B, YIPF1, YJEFN3, YME1L1, YWHAB, YWHAE, YWHAZ, YY1AP1, ZAP70, ZBTB18, ZBTB33, ZBTB7A, ZC3H11A, ZC3H12C, ZCCHC7, ZCWPW1, ZDBF2, ZDHHC11, ZDHHC2, ZDHHC24, ZDHHC8, ZEB1, ZEB2, ZER1, ZFP36, ZFPM1, ZFPM2, ZFYVE27, ZIC3, ZNF205, ZNF234, ZNF274, ZNF365, ZNF777, ZNF804A, ZP3, ZRANB3
